Paper: PMC9748798
Gene lists read by software from the paper's tables and supplementary files (Rummagene). Names were converted to human gene symbols, whatever the organism studied; row order is not kept.

Column: games_v10i4e39840_app2.docx-3-
Caption: The search query used to search each of the 8 databases is shown in **Multimedia Appendix 2**
Genes (18): FAU, PSMD1, RPS13, RPS15, RPS16, RPS17, RPS18, RPS19, RPS20, RPS21, RPS23, RPS24, RPS25, RPS26, RPS27, RPS28, RPS29, RPS5
